Source: Rummagene, which extracts columns of genes from supplementary tables. Genes are given as human symbols even where the study used another organism, and not in the table's order.

Genes (1361): FYN, KLRD1, ERAP1, LRP1, TOR2A, PLAAT4, HTR3A, DEFB106A, ESRRB, TYROBP, CXCR6, REG3G, CBL, RXRA, ACVRL1, HTR3E, CCR5, FAM3C, DEFB115, PPP3R1, FGF18, CXCL2, CD14, CSHL1, LCN15, CD247, ANGPTL7, HTR3B, NUDT6, PF4, BMP1, ANGPTL5, PIK3R2, TMSB15B, ROBO3, CCL22, CMKLR1, TNFSF13, NENF, CSF3R, VGF, CD4, TAFA1, CD86, IL32, UNC93B1, S100A9, GDF1, CCL4, IKBKB, EBI3, TANK, TLR4, NFYC, PSMD5, PDCD1, MSTN, NFYB, LYN, GBP2, CCR6, MC3R, IL17F, NR5A2, EGF, DEFB103B, FGFR2, CTSB, CCL17, DEFB116, ADM, INS-IGF2, CTSG, SEMA3F, TNFRSF12A, S1PR2, PLTP, PGF, NPPA, CYBB, FAM3B, BST2, S100P, AGER, FGF20, CRP, FCGR3B, SOS2, FCGRT, PSMD8, IFNW1, IL3, IAPP, FGF4, CSF3, IRF3, IFNA14, SHC3, AKT2, CGB1, EPO, CALCB, SLC22A17, ADIPOQ, RARB, GRAP2, CD40LG, VEGFB, IL20RB, RETN, FGF23, TNFSF11, CSK, IL1R2, TACR1, OXTR, NMB, BPIFC, RETNLB, PROK1, NR5A1, MIF, NR3C1, DEFB131A, LEFTY2, UBXN1, DUOX1, CHGA, OAS1, IL1RAP, IREB2, TFRC, CCL3L1, IFNA4, ANGPT4, DEFB113, CMTM2, RSAD2, CKLF, STC1, IL11RA, TNFSF15, RABEP1, UTS2B, LGR5, PRKCB, SEMA3D, FGFRL1, NPPB, CER1, QRFP, CD72, GPHB5, CD81, FABP4, DEFB124, CCL16, OGN, AGTR1, ITGAV, CD320, ENG, MLNR, WFIKKN1, S100G, HSPA8, AVPR1A, MALT1, IFIH1, CSF2RA, TK2, FABP6, CLEC4M, CCL4L2, NOS1, PLXND1, NCK1, VTN, AVPR1B, AMELX, LEFTY1, TAFA4, SEMA6D, CMTM4, GPR33, BPIFB4, PPARD, CGA, MC4R, PLAUR, TCHHL1, HSPA6, GZMB, TINAGL1, BIRC5, TAC1, CCL1, CCR1, BCL10, CYSLTR1, CAT, FABP12, PSMD14, NR2E1, RFXAP, PGLYRP3, LMBR1, STING1, IL31RA, LTBP3, LCNL1, ESRRG, UCN3, S100B, MX2, CD70, CNTFR, CALR, CIITA, PIK3CB, STAT3, BRD8, PYY, IL23A, BPIFA3, IL24, TAFA5, PTX3, MMP12, CGB5, DEFB130A, CCL2, LTBR, ANGPTL2, IL2, PI15, GREM1, GH2, PSMC3, ABCC4, DEFB1, SH2D1B, CSRP1, CXCR5, VAV3, CBLB, FGF14, IL31, NOX3, IL17B, FGF2, PLXNC1, HLA-DQB1, MAP3K14, PROCR, IL5RA, PLAU, EPPIN, BECN1, NRG1, CD1E, CCL18, EDNRB, MCHR1, NFKBIZ, HDGFL3, NAMPT, TMSB15A, PSPN, ACVR1C, S100A3, F2R, PSMD1, CXCL11, FABP9, SOCS3, CHIT1, GNRH2, NFKBIB, S100A16, CRLF2, DEFB118, FSHR, IFNE, KIR2DL1, GLP1R, STAB2, IL11, IFNB1, ADIPOR1, TNFRSF11B, VIPR2, WFDC2, ZAP70, CX3CR1, CCL25, CHP2, PTPN6, APOBEC3G, GDF10, ZYX, CXCL1, IDO1, TRH, OSGIN1, TRPC4AP, TNFSF14, PDIA3, CD3E, CYLD, RABEP2, CCR4, NFKB1, GDF7, HLA-F, IFNL3, CSF2RB, IL22, TEK, CCR7, SCT, BACH2, SCTR, JAG2, CHGB, RAF1, RAET1G, NOS2, BMPR1B, NCR2, IL20, CDC42, PI3, NFATC1, MIA, CCL5, PDYN, AIMP1, PLXNB1, PCSK2, NEDD4, GSK3B, IL6, TNFRSF18, PLSCR1, CCR3, FGFR3, OBP2B, UCN2, LGR4, RORB, TNFRSF9, BTK, LIF, IL23R, NPR1, LEAP2, TNFAIP3, LTB, CSH2, IL18RAP, RNASE7, THBS1, TPT1, VIP, TMPRSS6, RLN1, NRP1, CCL19, PRDX1, CD3D, FGF13, DEFB105B, BPIFA1, KIR3DL2, CD79B, COLEC12, FPR1, IFNA13, HTR1A, TNF, GDF2, TLR2, UTS2, IL7R, SEMA4G, KDR, OASL, HMOX1, GPI, BPIFB2, LACRT, FLT1, IFNAR2, TRIM5, PLXNA1, DEFB129, CCR8, FABP7, CTSE, CCL20, ANXA6, ITGAL, GDF15, MUC5AC, PPARA, IL7, LBP, TNFSF8, ACKR3, IL38, THRB, IL36A, CXCL6, CRLF3, IL10, MARCO, RXFP3, HLA-DQA2, RXRG, CD40, BMP2, C3AR1, IGF1, NPR3, SYK, S100A2, DCD, PPY, DCK, PRF1, IL16, ESM1, PCSK1, IL17RD, ELANE, CASP3, DEFB106B, SEMA5A, APOBEC3A, BMP10, NR1D1, CCL3L3, PTPRC, S100A6, SRC, CMTM8, KLRC1, KIR2DL2, DEFB132, PGLYRP1, LYZ, OLR1, SLIT1, LTBP1, TLR1, SOD1, GAL, KIR2DS4, SEMA4F, CD79A, RNASEL, ANGPTL1, EDNRA, TNFSF9, AHNAK, TKFC, HLA-DRB5, UCN, ADCYAP1R1, AGTR2, ECD, GPR17, FGF3, KLKB1, DEFA1, EDN2, S100A8, CARD11, RBP1, CCL24, TFR2, RAET1E, CNTF, TNFRSF21, HLA-B, OSM, ESR1, CSPG5, IL36RN, PPP3CB, IGF2R, JAG1, INHBE, PF4V1, TNFSF18, CXCL3, IL3RA, IL6ST, MUC4, KIR2DS3, IL17RE, ARTN, RORC, SPINK5, NOX5, SEMA4B, BLNK, CRIPTO, IGK, CRHR2, PLXNB2, WNT5A, AGRP, NFAT5, IL5, CXCL12, PTGER2, CCL27, IFNL2, NGF, TG, GNRH1, LCN1, S100A14, SERPIND1, TNFRSF4, LEPR, GFAP, TSHB, BMPR2, HLA-DRA, BDNF, ILK, PSMD13, FGF22, SEMA3C, TUBB3, PENK, VEGFD, CXCL16, ALB, IFNG, ECPAS, BID, CXCL17, IL15RA, ACTA1, PML, CCL15, CXCR4, IL36B, GHR, GNAI1, CCL13, FLT3, LTBP4, DEFB103A, HMGB1, MTNR1A, GDF11, DEFB134, HNF4A, NFKBIE, CALCA, DEFB136, TCF7L2, C8G, SERPINA3, FLT4, HSPA1L, PPP3CA, CD1D, CCL8, SDC1, TGFB1, FIGNL2, CRABP1, ANGPT1, HLA-DRB3, GALR3, IFNA16, DES, DEFA3, PSMD6, CSF2, DEFA4, SYTL1, ESR2, ACVR2B, HLA-DRB4, CGB2, GH1, LAT, FGF1, CXCL9, IL33, SLURP1, SEMG1, EREG, NPPC, IFNGR2, IRF1, PAK4, DEFB114, INSL6, SPAG11A, IRF7, ADA2, C5, PLXNA2, CCL28, NCR1, NRP2, TAFA3, CMTM6, LTBP2, HLA-DQA1, PIK3CA, CCL11, PDGFRB, GRB2, TSHR, IL1RN, CLEC11A, UMODL1, DEFB125, PDGFB, EPOR, FGF21, ROBO2, CXCL5, PLXNA4, GDF5, FGFR4, NTS, HRG, IL34, S100A12, FGF10, KIR2DL3, MPO, SEMA3A, ISG20, IL18R1, TNFSF10, TNFRSF13C, INSL5, FCGR3A, PGLYRP4, MANF, RBP4, IFNAR1, IL13, S100A1, LOC102724971, SFTPD, TRAF3, NR4A2, GNLY, PRKCA, KIR3DL1, ACVR1B, PSMC1, HSPA2, CRIPTO3, MET, KIR2DL5A, JAK2, SH2D1A, CD244, EDN1, ARAF, RARA, S100A11, DEFB123, SPAG11B, TMSB10, IFNA8, CCL14, IL21, CD8A, NR6A1, APOBEC3C, ITGB2, LEP, PTK2, NR2C2, KIR2DS5, HCST, SAA2, VEGFC, NCOR2, C5AR1, BMP8A, HSP90AA1, PGR, CSH1, ZC3HAV1, CRLF1, TNFRSF13B, S100A7, IGF2, HLA-A, AZGP1, LTF, IL25, CCL26, NODAL, CD22, TMSB4X, NEO1, PROC, GIPR, OGFR, HTR3D, VCAM1, PSME2, AKT1, IFNA17, TPM2, RFX5, IL17RB, TGFB3, MAP3K8, TXK, IFNGR1, SLC29A3, OXT, VEGFA, PTGER4, NRG4, FGF17, GDF9, TGFA, KLRK1, PSMC2, FOS, PSMC4, IL4, ARG2, LMBR1L, TGFBR2, SLC11A1, ANGPTL3, TNFRSF17, AKT3, PRDX2, IFNK, OPRK1, HNF4G, CCL23, FGF7, S100A13, RXFP1, ADRB1, PTAFR, NRG3, GPHA2, LHCGR, DEFB112, KLRC3, CYSLTR2, GHRHR, IL6R, PSMC5, RNASE3, KIR3DL3, FGA, PAK2, RORA, PTH2R, AQP9, ITK, NR2F1, CCL21, GLP2R, TLR7, DEFB105A, GDF3, GCG, IGH, APOD, MSR1, LECT2, TYMP, CTF1, IL1R1, NR2E3, SOS1, HSP90AB1, PGC, IL17C, SEMA5B, PTGER1, IL21R, DEFB128, PRLR, DEFB4B, HLA-C, ISG15, VIPR1, NRTN, FCER1G, PDGFC, PMP2, MCHR2, ORM1, LPA, REG1A, RLN3, CGB8, DEFB127, IRF5, FGF11, ORM2, HLA-DRB1, PIK3CD, TRIM22, PPARG, CST4, INPP5D, NFATC4, SFTPA2, NR1H2, ACKR1, NOD2, TNFRSF8, GCGR, MASP2, TRIM27, FPR2, BPIFA2, NGFR, IFNLR1, PPP3CC, PRTN3, IL37, DMBT1, CXCL10, F2RL1, PNOC, XCL1, APOH, NR1I2, PPP4C, DLL4, SEMA6C, ESRRA, LCP2, SORT1, MX1, THPO, KIR2DS1, SSTR2, PDIA2, KL, KRAS, CD8B, SDC4, TLR8, NR2F6, CCRL2, CMTM7, S100A5, SH3BP2, LCN8, IL36R, PTH2, MAPK8, PGLYRP2, SFTPA1, RNASE2, CTLA4, NMBR, IL36G, HSPA1A, CRIM1, SBDS, MBL2, ICAM1, HLA-DPB1, VIM, RAC2, DAXX, FAM3D, IL9R, HTR3C, NRAS, MICB, PDF, IFNA10, SOCS1, CXCR2, SEMA4D, IFNA6, PAK5, TNFRSF1A, CRHR1, PIK3R3, TGFBR1, LHB, ACVR2A, PPBP, STAT1, INHA, CLDN4, NR2F2, NR1D2, BMP15, HRAS, TNFSF12, NFYA, CCL4L1, PSMC6, IL19, GKN1, CXCR3, HLA-G, MASP1, PSMD10, NR4A1, IL17RA, RBP2, CDK4, SEMA3E, RBP7, ACO1, GMFB, RASGRP1, TYK2, EDN3, NOD1, ADRB2, FABP2, LTA, KNG1, ANOS1, APOBEC3H, PAEP, NDP, HTN1, PTGDR2, FASLG, HLA-DMB, EGFR, PRL, TNFRSF25, GRN, XCL2, HDGF, CRH, FGF12, IL27, CELA1, IGF1R, MAPK1, TAPBPL, B2M, HLA-E, SSTR5, DEFB121, SLIT2, CMA1, LRSAM1, PDGFRL, MTNR1B, LGMN, PRKCQ, ADM2, GRK2, MAPK14, NR3C2, IFNA1, CX3CL1, IL18, PLA2G2A, RHOA, IL27RA, SKIC2, IL2RB, SHC1, IL12RB2, NR2C1, DEFB104A, RAET1L, SCGB3A1, MAVS, PTGDR, CDNF, INHBA, MAPK3, LOC105379528, ICOS, NFATC3, GALP, IRF9, HSPA4, TNFRSF19, IL13RA2, TNC, THRA, ARRB1, GUCA2A, PDGFD, ICAM2, LCN2, A2M, PTH, DEFB110, LTB4R2, IL12A, NFKBIA, DDX17, NOX4, PLCG1, SEMA3B, GDF6, S1PR1, ELAVL1, IL20RA, APOM, TXLNA, DKK1, APLN, ADAR, PIK3CG, INSR, BMPR1A, FGF6, HLA-DOB, PMCH, CETP, IL26, IKBKE, CSF1R, TNFRSF10A, NDRG1, PIK3R1, NTF3, PSMB8, S100A10, IL1A, SDC3, CD19, RLN2, CMTM5, KLRC2, MR1, NLRX1, GAST, TNFRSF11A, TIE1, JAK1, HAMP, IFI30, BMP7, PSMD7, TAP1, IKBKG, TLR3, OSMR, TNFRSF1B, HJV, RFXANK, CORT, CAMP, JUN, RIGI, MC1R, FGF16, CR2, IL17RC, DEFB126, CBLC, PPIA, CMTM3, NPFF, TNFRSF6B, SLC10A2, OPRD1, AZU1, ACTG1, TNFRSF10C, IL10RA, CD74, MAP2K1, BMP8B, HLA-DMA, OPRL1, IFITM1, AREG, VAV1, APLNR, FABP5, PSME1, PTPN11, FGR, JUND, ADIPOR2, DUOX2, AMH, ANGPTL6, FABP3, LANCL1, PDGFRA, CCR9, CSF1, SST, LCN9, PTH1R, GMFG, NR4A3, ULBP3, NR1I3, NCR3, MLN, CCK, SLC40A1, PRLHR, RELB, DEFB119, NCK2, IL33R, RXFP2, PGRMC2, EIF2AK2, GIP, OSTN, FLT3LG, INHBB, PDGFA, FCGR2B, BTC, BMP5, CTSL, PROK2, SHC2, CGB7, SDC2, RAC3, FAS, OPRM1, CREB1, VAV2, NRG2, PTK2B, PAK3, R3HDML, EED, TEC, RBP5, SEMA7A, TNFSF13B, IL10RB, IL17D, STC2, AGT, LCN6, CXCL8, CACYBP, PSME3, SEMA4C, TAFA2, DEFA6, HSPA1B, MC2R, OBP2A, TBK1, SPP1, CCL3, PTGDS, PLXNB3, BPI, S100Z, GDNF, PAK6, BPHL, CCN2, IL22RA2, TRHR, FCN2, IL22RA1, CXCL13, LTB4R, MYDGF, CHUK, PSMD2, PTGFR, SAA1, RELA, INHBC, SEMA3G, XCR1, NOX1, APOBEC3F, PRKCG, TGFBR3, LILRB3, BPIFB3, FGF19, ANGPTL4, INS, ERAP2, ROBO1, NR0B2, GNRHR, PPP3R2, ADRM1, C3, FSHB, SP1, KCNH2, PIK3R5, LCK, LALBA, PSMD11, RARG, CCR10, KIR2DL4, GPER1, TNFRSF10B, TMSB4Y, SEMG2, MDK, CD48, NR1H3, CD1C, IL9, SSTR1, GHSR, PDK1, SEMA4A, CCN1, TNFRSF10D, KITLG, AVPR2, DEFB107B, IL2RA, TSLP, CD209, LIMS1, FGF8, LIFR, DEFB108B, FGF9, IL2RG, CD1B, PSMD3, DEFB104B, CMTM1, TGFB2, DEFA5, KLRC4, SCG2, CLCF1, PLXNA3, IL13RA1, GREM2, CDH1, LCN12, PTGER3, TNFRSF14, BRAF, TAP2, BCL3, IFNA21, ELN, PTHLH, FGF5, EPGN, CD28, RAC1, SECTM1, CRABP2, GALR2, RXRB, MPL, NR0B1, DHX58, MICA, ZC3HAV1L, GHRL, PTN, CD3G, CCL7, GHRH, HFE, TAPBP, VDR, IL4R, GRP, IFNA7, RASGRP3, HBEGF, CALCR, AEN, HCK, IL12RB1, S100A7A, CANX, PSMD4, BPIFB1, ULBP1, PRLH, SEMA6A, HLA-DOA, NFATC2, LCN10, IL17A, CALCRL, AP3B1, BMP4, MAP2K2, PTGS2, IFNA5, AMBN, ISG20L2, BMP6, MMP9, BPIFB6, SEMA6B, NTF4, ULBP2, IGL, CD1A, GPR32, PLCG2, AVP, IL15, SLPI, TNFSF4, HGF, IFNA2, DEFB107A, NR1H4, UBR1, CXCL14, MAPT, PAK1, AMHR2, INSL3, HTN3, COLEC10, FGFR1, HSPA5, NPY, C5AR2, IL12B, FURIN, POMC, IL1B, HDAC1, IFNL1, CTSS, LGR6, HLA-DPA1, SHC4, INSL4, BMP3, AR
Column: Table_2.xlsx-Sheet1-Symbol; Table_2.xlsx-Sheet2-Symbol
Caption: Supplementary Table 1 . In addition, we downloaded 2499 genes associated with immune ( **Supplementary Table 2**)  Click here for additional data file

Genes (1944): SYNJ1, RAB38, KCNMB1, GAL3ST2, CASP8, ANXA13, ANKRD1, FABP9, MYD88, ADIPOQ, BAD, SOX10, SLC35C1, PENK, PRKD3, PLA2G4E, AHRR, PAX2, FER, ALAS1, NCOA3, PNPLA8, DEFA4, HDAC6, MTLN, ADCY5, FZD10, CD55, RB1CC1, JAK2, MECP2, ABCD1, GOLGA7B, ASAH2B, XBP1, ABHD5, PIK3CB, NAPEPLD, PI4K2A, PMEPA1, WDR83, ADAM15, INPPL1, MAL2, ITGB8, OSBPL5, AVPR1B, ATP8B3, ABCB4, MOGAT2, TECR, ZDHHC2, NRF1, HPGD, PMP2, ATP11A, SETX, ACOX1, TM6SF2, NR3C2, AGPAT3, PTCH1, GPX8, PIAS2, GIPR, GLUL, DDX17, APOF, SMO, ATP1A1, CERS3, E2F1, AIF1, SLC27A5, CRY1, EPHA3, ZDHHC6, PROM1, LIPG, KIT, SLC5A8, APOA4, SPTSSA, CARM1, ANG, CDC50B, ULK1, NMUR2, H2AZ1, STAT3, HMGCR, DHCR24, MAPKAPK2, BRINP1, NEU4, PTGER1, RORA, PTAFR, IL36RN, GNB3, FUT7, STAT5B, PIGA, BRINP2, PIGT, ASS1, OXT, TRIM6, CYBB, SLC6A1, PLPPR2, CXCL10, CCNA2, EFR3A, FBXW7, GUSB, PRDX2, WDR45B, TNIP1, ST3GAL4, PLA2G4B, GLTP, SIGMAR1, PTK7, OSBPL7, SNW1, LGMN, DDX3X, EZH2, PLEKHA3, CDS2, PCYT1B, OLR1, ACP5, GPAT2, MAPKAPK3, OVCA2, NKX3-1, AIFM1, TBXA2R, ELK1, FADS1, WNT8A, DRD2, OR51E2, LPL, TICAM2, ABCD2, SGK1, IDH1, SMYD3, FUT2, PSAP, ACACB, NFKBIA, MYLIP, IL12A, IGF2R, HHAT, MALRD1, CXCL13, IL38, SCIMP, TIAM2, MAP2K6, DENND5B, ACER2, FFAR1, NFYC, CNOT9, NR0B2, FADS3, GNPAT, CERKL, EDN1, PLA2G2C, ABCG4, FOXP1, MED30, LCLAT1, SPHK1, CLN3, SLC10A1, CES1, ARNT, SEL1L, B4GALNT2, ABCC1, SELP, LRP8, PTDSS2, GATA4, PLPP3, ZDHHC5, CDKN2D, GFER, TACR1, GATA6, PLBD1, HTR2A, AWAT2, ZNF703, SULT2A1, FAM120B, P2RX7, PGS1, ESR1, CYP4F22, AQP3, UGT8, VPS4B, PFKFB1, MAPK8, NLRP3, YES1, SCP2, CDK19, IGFBP2, ABCA10, ITGA2, SERPINA12, USP8, INPP5B, SH3YL1, ERFE, SOCS7, UFM1, ZDHHC1, UVRAG, ZDHHC17, FKBP4, UCP3, GOT1, FZD7, EGLN2, AVIL, CNBP, HOXD13, PLA2G10, PLA2G2A, MGST1, FAAH, FAM107A, PPP2R1A, ACSBG1, DISP3, GPX3, OCRL, WNT7A, XKR8, ABHD17A, CYP2W1, CERT1, BPNT2, SERINC2, ABCC3, MBP, TIRAP, EFNA5, SPTLC3, SLIT2, GDF9, SERPINA5, DEFB104A, MSMO1, APOL4, PIP4K2A, APOE, SYP, TNF, EHD1, ATP13A2, P2RX4, PIK3C3, SFRP1, CDK8, PLA2G4F, IL10RA, ABCD4, MED9, ATP8A2, ACVR1C, STC1, CETP, ACACA, HCK, LPIN3, CSF2, SOCS6, NDUFA13, APOC3, KLF9, FUNDC2, ST3GAL3, IDI1, PIGS, PLPP1, RXRB, ATP8B4, ORMDL1, HTR2B, KLRC4-KLRK1, POR, ZFP36, TP63, PCK2, FUCA1, RNF14, TGFBR1, NOS1, CSF3, HACD3, FDPS, VPS11, MIMS2, DOLK, CCL3, FBXO32, PABPN1, DHCR7, MSX2, INHBA, SLC44A5, GHRHR, AKIRIN2, IL1B, PIGP, PF4, ZDHHC15, HACD4, POMC, DGKB, TGFBR2, RIDA, IGF1R, CITED1, FITM2, SLC27A2, INS, PITPNM3, LYPLAL1, SCARB1, SCCPDH, PLAAT1, S100A9, INSIG1, AGPAT1, PLCG2, THPO, SSTR1, HDAC1, GK, PLA2G7, ATG5, ORMDL2, DDRGK1, PPARG, ARID5A, INPP5D, MTMR14, CASP3, A3GALT2, DGKK, PAGR1, AGTR1, CEBPE, CLDN1, OSBPL10, PGAP4, PIGH, IL12B, CD68, B4GALT4, RPS6KB1, JMJD7-PLA2G4B, MTMR8, RBP4, IMPA2, RAB3GAP2, CLN8, IP6K2, CBX3, APOC2, RBP5, IL10, ANGPTL4, MAPK3, ARID1A, CPN1, B4GALT5, PAQR8, EP300, PLPP4, NOS2, FGFR2, INHBB, CDO1, CFHR4, HADHA, GPD1, PPT1, PELI1, ADNP2, ABL2, PIK3R4, PLAAT2, PANK2, APOC1, PDK3, CYP4A11, LIPE, PIK3R6, SLCO1B3, CSN1S1, PER1, CPEB2, AGPS, SLC10A5, DNAAF2, MED13L, EDNRB, AKAP12, WNT3, IRF8, ABCC2, SCGB2A2, PRELID2, ABCG8, SIGIRR, FFAR2, RHOA, HEXB, LPGAT1, SERPINF1, PRDX6, ST3GAL1, FOXA1, NEU1, MED1, PADI2, MGST2, HHATL, NR4A1, MED17, PPARGC1B, SPTLC1, LCAT, PROCA1, SAMD1, PLA2G4D, FIBIN, NFIL3, DGKG, CFLAR, DGKE, GBGT1, PEMT, SREBF2, PNPLA7, ITPKB, GPCPD1, APOL3, IL18BP, CCN1, GAL3ST3, SRARP, PDCD7, CACTIN, GPAT3, HMGCS1, RAN, TEX2, FABP1, IRAK2, PRKD1, BAX, CD274, GLB1, AUP1, PI4K2B, NCOA6, MLXIPL, CSF1R, ATP1A3, LPCAT4, SOCS1, SMPD1, TLCD1, CYP1A1, SMPD3, SERINC3, YJEFN3, ERLIN2, SSTR5, WNT9A, IL22, CDK4, FABP3, PIGO, ACTA1, SMAD2, PIK3CA, PLIN2, MALL, CPT2, SMPDL3B, NPC1L1, TREM2, F7, ALDH3B1, TFAP4, WDR45, ORMDL3, ZDHHC11B, TSPO2, PAFAH1B1, NPAS4, CYP2E1, NFKBIL1, PIGW, IHH, CD6, AGPAT4, SOX30, RBBP7, BPNT1, CXCL1, NTSR1, NEFL, ABO, PLA2G4C, NSMAF, PLPPR3, MOGAT3, GPS2, TRIM63, OSBPL11, INPP5E, GULP1, YWHAH, TNFSF4, PRKCD, RCN3, LGALS9, GH1, HSPA1A, ABCA7, ATG14, GRAMD1C, PITPNM1, ZDHHC8, CXCL8, PCK1, AKT2, MTMR12, CIDEA, LTA, CCDC62, CD14, ST6GALNAC3, FMO1, NUGGC, NMB, CSNK1G2, PRKCE, AKR1C4, EEPD1, MFSD2B, FMO5, SAFB, ERBIN, ZDHHC14, ACE, WNT5A, ATP5F1A, AKR1C1, LTK, PHB2, CARD16, TBL1XR1, SSTR4, CEL, RXRG, OSBP2, DRD3, HAMP, OSBP, HTRA2, INPP5K, GPIHBP1, FABP12, CRHR1, MICB, GHR, AANAT, HTR5A, DRD4, IL36G, OC90, LATS1, SGMS2, TGFB1, AGK, IL1RN, AVPR1A, CWH43, DYNAP, CLDN4, TBXAS1, GPBAR1, MMP15, PLSCR3, ADCY3, TBL1X, WNT8B, SRD5A2, TMEM86B, CREBBP, SIRT3, PLEKHA8, MPPE1, SLC27A3, DEFA6, NPC1, ALOX15B, KDM3A, PNLIPRP2, XKR6, NR0B1, FIS1, SLC25A17, ATP8B2, GBA3, PLSCR2, MTTP, SLPI, PIGG, APOD, BCHE, FBXO6, SELENOM, ENPP2, APOA1, CLN6, IDO1, XKR5, B4GALT6, RNF213, COL1A1, TLR2, UBE2L3, PDE4B, ENDOG, ST6GALNAC6, INPP1, ENPP1, HOXA2, VDAC1, IL12RB2, TTC7A, CYP24A1, SEC24A, S100A8, FAR1, EGFR, SLC27A1, STOML2, SC5D, AGL, DEFA5, ABCC8, PRELID3B, GPR83, NLRP7, PIP4K2C, PTH, SERINC4, DGAT2L6, SIDT1, CD180, CHAT, FGF19, CRYAB, ANO3, HNRNPD, PTPN11, WNT2, PTPN2, MLC1, MTDH, FABP6, ABCD3, NKX2-3, PLAAT5, PID1, ARV1, CTR9, ST8SIA3, TNIP2, PKN1, GPI, FLT3, PIK3CD, LPCAT3, ITPKC, SNCA, ANTXR2, TICAM1, ATG13, RABL3, RARA, STOML1, TTPA, PIK3R1, XKR9, ALKBH7, MTMR7, MGARP, INPP5F, ABHD17C, PIP5K1B, ABHD6, ELOVL7, RAB3GAP1, VIM, KDM1A, FIG4, WNT6, TBX2, CRH, ACOX2, NASP, SPRR2A, THRSP, UGCG, STARD4, ESRRB, ADCY8, DAB2, HDAC2, STARD10, PALM3, CHPT1, MTM1, MT-ND3, CX3CR1, SLC4A1, LCOR, ATG9B, CNEP1R1, OTUD5, CAV1, SHH, CCND1, RGN, PLAT, PYCARD, ADCK1, ACP6, CISH, KMO, ILDR1, F2R, C1QTNF3, PPM1B, BMX, GATA1, GPX4, IL15, MED6, SRD5A3, MED14, PMVK, SRR, MAPK14, SLCO1C1, HYCC1, GAL, GLA, CREB1, SP1, VPS4A, KCNK4, PIGZ, TAB2, C3, PIGY, LIPF, HSF1, CRY2, SRC, TPCN2, HELZ2, UFL1, SLC22A4, ZDHHC3, CCNC, LITAF, FUT6, TAFAZZIN, DEFB104B, BCKDHB, FES, PRKD2, GDPD1, CNR2, PF4V1, GALR1, ATP1A2, TNFAIP3, ABHD13, GHSR, RET, CERK, LOX, SOCS4, PLA2G6, GPAT4, CYP4F2, SLCO1A2, NR2E1, CEACAM1, RPL27, PLA2G2E, AKR1C2, PRDX3, FOXO3, CXCL2, SULT2B1, LPCAT2, GJB3, B3GALT4, AHR, STARD3NL, MTF1, PRMT2, HACD1, AKR1C3, ABCA12, DNAJC19, TAF7, TRIM68, MMP2, AQP1, PRPF8, ANGPTL3, LBP, NAAA, AJUBA, STC2, XRCC5, PDZD8, IL37, PLCG1, SIK1, CERS6, ZDHHC18, ITPKA, GK2, ST3GAL6, DNAAF4, PDX1, ST8SIA1, IRS1, PPP5C, SLC22A24, PCYT1A, PARP1, GIT1, BRINP3, ABHD12, SOAT1, NRIP1, PLCD4, SDC1, GDAP2, CARD8, PPBP, PAFAH1B3, A2M, GDAP1, HSD11B2, ABCG5, SPON2, TXNRD1, FADS2, GLT6D1, SREBF1, DKK1, ABCA5, SPNS1, CAT, LIPI, CTDNEP1, CYP7B1, ATP10A, ESYT3, SOX9, OPRL1, PAM, ERLIN1, FABP2, ACSL1, RPS6KA3, TRIM24, ACSL5, BCL2L11, ABCA1, FOXP3, HDLBP, DGKD, PLA2G4A, ACER1, CALCR, B3GNT5, APOL2, SMAD6, SLA2, STARD6, ESRRA, BPI, B3GALNT1, LIPC, CRP, HNRNPA0, PLAAT4, TPH2, VMP1, GDE1, PNPLA4, TRPC5, TSKU, KDSR, ASAH1, MAP6D1, CNGA3, ACSS2, ATG12, IL13, LACRT, NEU3, PHB1, ETHE1, VDAC2, PDGFB, IP6K1, MED27, CNOT2, MN1, SLC27A4, HDHD5, MBOAT2, ADTRP, FZD4, GLIPR1, ZFYVE1, ZNF366, DPM1, TEAD2, KDM4C, RHOXF1, SLC44A3, JUND, CEPT1, PLPPR1, DPM3, PDCD1LG2, PTGS2, B3GALT1, SPP1, ACADM, NFKB1, TPTE, RBFOX2, PDGFRB, TSPO, GJB6, PTGES3, CCL2, REN, MBD3, THBD, LDAF1, NOCT, NOTCH1, MED22, ANXA5, CERS4, MED15, SLC10A3, ALPL, RBP1, INPP4A, GM2A, POU4F2, MED28, TAMM41, TNFRSF12A, SLC44A2, PON1, PTDSS1, TRIP4, ATG16L2, AQP9, ALDH1A2, NIBAN1, IP6K3, PDK4, PLPP6, AGPAT5, ST8SIA4, TACR3, MFSD2A, CD9, CD38, PI4KA, FURIN, TLCD3A, APOLD1, KDM5B, RIPK2, PAF1, CASR, PIGK, CST11, GLDC, MED25, FITM1, SMG1, RFT1, POLD1, G6PC1, TFRC, SMARCA4, PIP4P1, PIK3R3, WNT11, CRHBP, IL24, TMEM161A, EFR3B, MTMR11, HTR2C, PNLIP, PTEN, SEC14L2, ZDHHC12, AR, MTMR4, LDOC1, PIP4K2B, ADCY2, TADA3, ITGAV, SNAI2, PITPNM2, STAP1, CASP9, ABHD8, HES1, ZDHHC24, SSTR3, KCNQ1, SLC22A9, ADORA1, HSD17B13, SAR1B, ATG10, CD86, LSS, RBP7, UCN, ARL8B, NR3C1, HMGB1, PRKAA1, TESC, CHKA, FOXH1, PRKN, RORC, RUVBL2, MBOAT7, PRAP1, SPNS2, TRIM25, LDAH, WIPI1, ST8SIA2, MAOB, CNOT1, KLRK1, ST3GAL2, UBA5, PTK2B, OSBPL6, ZPBP2, MVD, HSD17B7, ESYT2, BDKRB2, SLIT3, ACVR1, XKR4, TRIB1, CCR7, NR2C1, ELOVL3, HSPA8, CEBPA, SAFB2, ERRFI1, ZBTB7A, APOM, SGPP1, STRA6, LPIN2, CAMP, CPTP, YAP1, MED26, SLC51B, NR1H2, FOS, SST, THBS1, APOBEC1, TH, DEFA3, LMF1, NR1D2, IRF3, IL36A, ATF5, PRELID1, RETN, PLB1, WNT3A, WNT5B, ABHD2, GNRH1, DDHD2, CASP1, PTPN22, MBTPS1, PAFAH2, ZDHHC23, PNPLA3, LILRB2, PARK7, SCAP, WBP2, GCKR, CAV3, CYP26B1, RXRA, LILRB1, PAFAH1B2, NAXE, FOSL1, CXCL11, ALOX12B, ZBTB20, ZMIZ1, GPER1, CCL5, PRKCA, TMEM38B, ATP10B, HDAC9, MAP1B, KCNN4, GFI1, PLTP, GK5, NR5A2, SCARB2, APOBR, TXNIP, ARNT2, EIF4E, FGFR4, SLC66A2, TGS1, PNPLA5, DPM2, MBOAT4, IL1A, OSBPL9, HNF4A, SLC10A6, AXL, TRIAP1, CLOCK, KCNJ8, NR4A3, PLCB2, GPAA1, HOXA10, APOH, IL6, EBP, SEMA3B, GOLGA7, ENG, UGT1A9, NQO1, ADM, PLIN3, PI4KB, PLA2G15, FDFT1, TRIB3, PIK3C2A, DIO2, STRN3, CYP26A1, NCOR1, SYK, CYP8B1, BSCL2, SLCO2A1, NMT2, ELOVL2, UBR5, STX5, UCN3, GSK3B, SMPDL3A, CLIP3, IRGM, LMO3, ST3GAL5, GSTM2, SMIM22, ADCYAP1R1, PLA2G5, ACOD1, GSTP1, ABCA3, TNFRSF21, PTPRU, ABCC10, SCGB1A1, KIF18A, CDC50A, DDX54, NMT1, PIK3R2, CHRM5, ACSM3, CPT1B, PSPH, CALR, HSD3B2, HEYL, VPS51, ACTG1, PCYT2, HDAC3, RNF6, APOA2, NCOA1, SLC27A6, ABCG2, PPM1L, HACD2, PLCE1, VAC14, DGKH, ANO4, IFNAR1, ADCY6, EPRS1, GPAM, SIN3A, NCOA2, GGPS1, UCP2, PIM1, ADAM17, DGKA, ATP9B, KLF4, ADAM9, PCTP, CRLS1, CRABP2, TM7SF2, ABL1, PTK6, CD36, CROT, CDIPT, MTMR2, APOL5, ATP2B1, P3R3URF, TNFSF11, CALCOCO1, ANO6, PNPLA2, CYP19A1, SELENOI, ZDHHC20, B4GALNT1, FASLG, MYC, PPARGC1A, CA9, SFTPB, NPAS2, PIGN, ENPP7, SGMS1, TYR, SACM1L, CAPN2, PDGFA, ANO7, ATM, OSBPL1A, AREG, ZDHHC16, ZDHHC21, PLAA, THADA, PLIN5, EPHX2, HOXB13, SERINC1, NR1H4, PAPPA, ABHD3, MBOAT1, VLDLR, SAMD8, TIE1, P2RX1, PLSCR4, TGFB2, ABCA13, TNFRSF11A, TIPE3, AGT, CYP39A1, TSHB, SGPP2, ST6GALNAC4, TNFRSF1B, GCH1, PIP5K1C, MED18, NFYA, FUT9, ATP10D, MDK, TMEM41B, SSTR2, IDI2, PTGER2, PCSK1, GLTPD2, CXCL3, ZDHHC9, MAP4K1, ETNK1, PLCD1, LBR, ME1, BGLAP, ABCC11, CCR5, LYN, RALY, C1QTNF1, ADCY1, NTRK3, PLPP2, OPRK1, CD80, MSTN, LTF, PLAAT3, MED7, METTL21C, IKBKE, TMEM150A, PLA1A, BMP6, UBE3A, SASH1, INPP5J, ABCA6, INPP5A, ESRRG, LPA, ACR, MSN, CYP27B1, DHDDS, C2CD2L, ANO9, DEFA1, PCNA, TLCD4, PITPNC1, PGAP1, SCP2D1, SRD5A1, B3GALT2, BCR, DUSP10, STK11, DAGLA, MED13, FTO, DAGLB, TMF1, NEU2, DEFA1B, GHRL, ELOVL1, BCL2L2, IL23R, PLA2G3, GBA1, SLC6A4, GOT2, SMARCD1, SELENOS, LBH, A4GALT, LRP5, PPP2CA, MED10, ANXA3, ALAD, CXCL9, ATG2B, TWF2, PLCB3, ZC3H12A, MTMR9, PIGV, FOXO1, FFAR3, AADAC, EGF, IMPA1, DEGS1, MTMR1, ACSL3, PIGL, CDC73, MEF2C, S100A11, CTNNB1, ABHD16A, CDKN1B, LARGE1, G0S2, ATP4B, TBX1, TYMS, ELOVL5, KMT2D, PITPNA, MED11, RGL1, ZDHHC19, APOB, UPF1, FUT5, ABCA8, AVP, ATXN2, CHKB, LRP1, ATG7, KL, ABCC4, MED4, DGKZ, LAMTOR1, NFKBIB, GPLD1, ATG16L1, PLSCR5, TRAF6, TNXB, SIRPA, TTC7B, MED12, PLCH2, BCL10, MED16, DGKQ, CYP1B1, OSBPL8, MED8, PGAP2, PLA2G2F, ID3, PNPLA1, PPARA, PTGER4, SESN2, MTMR10, ST6GALNAC5, SMARCD3, HSD3B1, WNT7B, CERS5, CPS1, MED20, FABP4, ZFP36L2, PSAPL1, MYOG, SLCO1B1, STXBP1, SPTLC2, CXCL6, FABP5, CXCL16, TPTE2, FGF23, MTAP, RELA, GABRB1, VSTM2A, PGRMC2, GDPD3, MVK, SOD2, TAT, SOCS5, CD81, SERINC5, ARG1, JAG1, MRC1, LGALS3, TIMP4, PGR, PAK1, TFPI, STARD3, SBNO2, FABP7, LRP10, PLD1, DSG1, SLC2A1, ECH1, APOA5, CD96, DDIT4, WNT10B, LRAT, SVIP, RTN4, TLCD3B, SQLE, PPM1A, CIDEC, KANK2, PRKAA2, CXCL5, FOSB, OGG1, BMAL1, ENPP6, PTGFR, MIF, CRABP1, DGKI, PLA2G12B, XRN1, GAL3ST1, ADH5, THRAP3, HSD17B2, MTMR6, ZDHHC13, DEGS2, URI1, GRAMD1A, DEFB114, CFTR, CYP7A1, CCN2, EFNB2, RARG, REST, PAQR7, MED23, ABCG1, LPIN1, MEIOSIN, HAVCR2, HILPDA, HEXA, ANGPTL8, MBD2, MED29, NR2E3, SLC44A4, CHP1, MTMR3, RWDD1, PLA2G12A, IL36B, ELANE, VPS18, ZDHHC4, LY96, VCAM1, STAR, IRS2, SIRT1, PIP5KL1, PIKFYVE, CERS1, ZDHHC7, LIPH, MED31, OSBPL2, TTC39B, TRIM41, HPS6, SKP2, LIAS, ATG9A, KDM5D, IRAK1, ALOXE3, DDX5, HAND2, ANXA6, SIN3B, ATP11C, PIK3CG, PPARD, MTCH2, HYCC2, ANXA1, PDCD4, PLPPR4, SUMF1, SLCO2B1, SOAT2, SYT7, SMPD4, CALM3, PIP5K1A, MED21, NPC2, FGF21, GIP, CTSD, ALDOC, RBP2, DBI, DNMT3A, THEM5, EPHB2, SORL1, SERPINE1, ATP11B, NME4, TM9SF2, PNRC1, HTR1B, ABHD4, ALDH3B2, BLOC1S6, ZNF35, LANCL2, ESR2, PIGX, UFSP2, CNP, SLC10A4, MED24, C2, HOXA13, SCGB2A1, IL18, ABHD17B, STRA8, PITPNB, LILRA2, ACOX3, VDR, PLCB1, COMMD9, SOCS2, TCF21, ITGB6, CNR1, SCD, NR1D1, CYBA, ISL1, CEBPB, SPNS3, PLA2G1B, INSIG2, GAL3ST4, PLEK, APOL6, CTSG, DGAT1, ST8SIA5, MYOD1, GBA2, NFYB, DAXX, WIPI2, EPO, LYPLA1, ARPC1B, NOTUM, NAGA, MPO, CDS1, SOCS3, KAT5, MSR1, PPP1R9B, USF2, ASXL1, NCOR2, ACADL, MBTPS2, ZFP36L1, PRELID3A, STX12, PIGB, HSPA1B, STARD5, ALCAM, PNPLA6, ABHD10, ABCA9, PTGES, ATP8A1, CHMP5, MAPK1, CSF2RB, GPX1, RAMP3, HNRNPU, ASAH2, TP53INP1, ATP8B1, PLBD2, FGF10, ESYT1, LPCAT1, NOS3, FDX1, S100A7, VAPA, CBL, LGALS13, ZDHHC11, USF1, ABHD12B, LY86, SLCO3A1, TLR4, AKAP8, TMEM97, ELOVL6, FGF2, NUS1, TRIM16, SURF4, PGP, OPRM1, PLPPR5, LRP6, SLC44A1, CHD9, OXTR, PLSCR1, PROM2, GATA2, ACSM1, ATG101, SLC51A, ACAT2, SPX, CTSH, XKR7, INPP4B, TRERF1, ABCA2, SMPD2, TLCD2, OR10J5, ZDHHC22, IRAK3, PIGU, CLU, HMGB2, CPT1A, SGPL1, CERS2, PLAUR, CX3CL1, ABCB1, UCP1, ACSM2A, DAG1, FHL2, ACADVL, SLC11A1, DHRS7B, MAP2K3, ALOX15, AQP4, SELE, SYNJ2, CBS, SPI1, PTPMT1, ITGB3, SERAC1, RELCH, APOO, BCL2, UGT1A1, ABCA4, PIK3C2G, GNAI1, TRIM5, IPMK, PIGM, AGMO, MEST, LOXL1, PLPP5, IGFBP7, WNT9B, FA2H, ATG2A, ADGRF5, ADAMTS13, BDKRB1, GALR2, OSR1, PGAP3, SLC25A20, SLC10A7, NKX2-2, NSDHL, ANXA2, GRAMD1B, HMGCS2, MGLL, GALC, LDLR, ISYNA1, ROCK2, MED19, APOC4, LYPLA2, NOD2, ABCB11, PIGF, PISD, NR2F2, ACER3, ETNK2, PLA2R1, OSBPL3, PIK3C2B, SFTPA1, LIMA1, S100A14, DHH, AGPAT2, ASCL1, BMP4, PORCN, FGF1, ELOVL4, ADH4, NR1H3, PIGQ, NODAL, LEP, HOXA11, GRHL1, SELENOK, APOL1, NCOA4, TGFB3, PLD2, AKT1, PIGC, MALT1, DGAT2, ATP9A, PHEX, GJB2, NEDD4, CD24, SPTSSB, BECN1, PIP4P2, PEX11A, FUT3, ABHD16B, MOGAT1, ST8SIA6, DOLPP1, PLA2G2D, ACOXL, SLC10A2, POU4F1, PTGIR, SPHK2, ATF3, B4GALT3, BRCA1, SLC34A1, CMPK2, FASN, ENO2, BMP7, SHPK, RORB, LDLRAP1, AICDA, PCSK9, SOD1, TNIP3, CYP51A1, DAB2IP
Column: Table_1.xlsx-Sheet1-Lipid_metabolism-related_genes_retrieved_from_the_Molecular_Signature_Database
Caption: the Molecular Signature Database. These were combined to obtain 1996 lipid metabolism-associated genes ( **Supplementary Table 1**)  Click here for additional data file

Paper: PMC10279962 (part 1 of 2)
